Gene lists read by software from the paper's tables and supplementary files (Rummagene). Names were converted to human gene symbols, whatever the organism studied; row order is not kept.

Genes (7): CXCL12, GAPDH, MEOX2, MMP2, SCARA3, TBX4, TBX5
Column: 13287_2025_4716_MOESM1_ESM.pdf-2-Gene

Paper: PMC12570732
